Source: Rummagene, which extracts columns of genes from supplementary tables. Genes are given as human symbols even where the study used another organism, and not in the table's order.

Genes (1438): AAAS, ABCF2, ABHD12, ABHD14A, ABHD14B, ABHD17A, ABI3, ABL1, ABLIM3, ABR, ABRAXAS2, ACAD11, ACBD4, ACKR3, ACOT4, ACTB, ADAMTS4, ADAMTSL4, ADAP1, ADAP2, ADARB2, ADCY4, ADD1, ADGRE3, ADGRG1, ADM, ADM2, ADPRS, AEBP1, AGAP2, AGAP3, AGPAT1, AGPAT2, AHCY, AHDC1, AIP, AK1, AKNA, ALAS2, ALDOA, ALDOC, ALKBH4, ALKBH7, ALOX12, ALOX15, ALPL, AMACR, AMIGO1, ANAPC15, ANKRD37, ANKRD9, ANPEP, ANTKMT, AOC3, AP2S1, APBB2, APOBEC3B, APOBEC3C, APOBEC3F, AQP3, ARAF, ARAP3, ARF3, ARF5, ARFGAP1, ARHGAP1, ARHGAP33, ARHGAP9, ARHGDIA, ARHGEF11, ARID1A, ARL17A, ARL2, ARL8A, ARPP21, ARRB1, ARSA, ASB6, ASCL2, ASF1B, ASGR1, ASGR2, ASIC3, ASNS, ATF3, ATF5, ATF6B, ATG2A, ATG9A, ATP13A1, ATP13A2, ATP1A3, ATP2A3, ATP5F1D, ATP6V0B, ATP6V1F, ATXN2L, ATXN7L2, AURKAIP1, AURKB, B3GAT1, B3GNT7, BACC1, BAD, BAG3, BAG4, BAG6, BAHCC1, BAIAP2, BANF1, BATF2, BATF3, BAZ2A, BBC3, BBS1, BCAM, BCL3, BCL6, BCL7C, BCL9, BCORL1, BEND7, BET1L, BLOC1S3, BLVRB, BOK, BOLA1, BRD3OS, BRD4, BRD8, BTG1, BTG2, BTN2A1, BTN2A2, BTNL3, C10orf105, C11orf68, C12orf57, C15orf62, C19orf47, C1QA, C1QB, C1R, C1orf122, C1orf50, C1orf54, C1orf56, C21orf58, C2CD2L, C5AR1, CA11, CABIN1, CABLES2, CACFD1, CALM3, CALR, CAMK1, CAMTA2, CAP1, CAPN5, CAPNS1, CAPZB, CARD6, CARD9, CARMIL2, CARMIL3, CARNS1, CASTOR2, CASZ1, CBL, CBR1, CBX6, CC2D1A, CC2D1B, CCAR2, CCDC102A, CCDC120, CCDC124, CCDC142, CCDC163, CCDC180, CCDC85B, CCDC85C, CCDC97, CCL5, CCND1, CCNJL, CCNQ, CD14, CD151, CD1E, CD2, CD300H, CD3E, CD4, CD44, CD7, CD74, CD79A, CD8B, CDA, CDC42EP1, CDC42EP2, CDH24, CDIP1, CDIPT, CDK18, CDK2AP2, CDKN1C, CDKN3, CEACAM3, CEACAM6, CEBPD, CENPB, CENPT, CENPX, CEP170B, CERCAM, CFD, CFL1, CHADL, CHAF1B, CHAMP1, CHCHD5, CHERP, CHKB, CHMP2B, CHP1, CHST2, CHST7, CIAO2B, CIB2, CIC, CIROZ, CISH, CITED4, CIZ1, CKB, CKLF-CMTM1, CLASRP, CLDN23, CLDN5, CLDN7, CLDN9, CLIC3, CLN3, CLPTM1, CLTB, CLU, CMIP, CMTM1, CMTM7, CNBD2, CNGA4, CNKSR1, CNN2, CNNM4, CNOT3, CNPPD1, CNPY3, CNTNAP3C, COA3, COASY, COL5A1, COL5A3, COL9A2, COMMD7, COMTD1, COQ9, CORO2B, COTL1, COX5A, COX5B, CPNE5, CPSF7, CPT1B, CPTP, CRAT, CRIP3, CRTC1, CRTC2, CS, CSF1, CSK, CSNK2B, CST7, CSTPP1, CTCF, CTDSP1, CTDSP2, CTIF, CTSW, CUX1, CXCL1, CXCR2, CXCR3, CYB5R3, CYBA, CYBC1, CYC1, CYP26B1, CYP4F22, DAD1, DAGLA, DAPK3, DAXX, DBF4B, DBNDD1, DDA1, DDAH2, DDIT4, DDR1, DDX39B, DDX51, DEDD, DEF6, DENND1C, DENND6B, DERL3, DGAT1, DGCR6L, DGKZ, DGUOK, DHRS4, DIPK1B, DISP1, DLGAP4, DMAC2, DMTN, DMWD, DNAJC30, DNASE2, DNMBP, DNPH1, DOCK6, DOK7, DTX2, DTX3, DUS3L, DUSP2, DUSP23, DUSP8, DVL1, DVL2, DVL3, DYSF, DYTN, E4F1, EBF4, ECSIT, EDC4, EEF1A1, EEIG1, EGFL7, EGR1, EGR3, EIF1, EIF3C, EIF6, ELF4, ELK3, ELOB, EMID1, EMILIN1, ENG, ENSA, EP400, EPHB3, EPHX1, EPN1, EPS15L1, EPS8L2, ERF, ERGIC3, ERP29, ETV6, EVA1B, EVI2B, EXOC3L1, EXOSC4, F11R, FADD, FAM110A, FAM110B, FAM171A1, FAM193B, FAM222B, FAM229A, FAM234A, FAM43A, FAM53A, FASN, FAU, FBLN2, FBRS, FBRSL1, FBXL14, FBXL15, FBXL16, FBXO10, FBXO41, FBXO46, FBXW5, FCER2, FCHSD2, FCMR, FES, FFAR3, FGFBP2, FGFR1, FHDC1, FHOD1, FITM1, FKBP11, FKBP2, FLOT2, FLT3LG, FMNL1, FMNL3, FNDC10, FOLR2, FOLR3, FOSB, FOSL2, FOXJ2, FOXK1, FOXO3B, FOXP3, FOXP4, FOXRED2, FTH1, FUOM, FURIN, FUT7, FXYD5, FXYD6, FXYD7, FYB1, FZD2, G0S2, G6PC3, GAB2, GABARAP, GADD45GIP1, GAL3ST4, GALNS, GAREM2, GARIN1A, GAS2L1, GATA2, GATA3, GATAD2A, GBA1, GCAT, GCHFR, GDPGP1, GET3, GGA3, GGH, GHRL, GIGYF1, GIPC3, GLI4, GLMP, GMIP, GMPPA, GNAI2, GNAO1, GNG2, GNPTG, GORASP2, GP1BA, GPAT2, GPBP1L1, GPI, GPLD1, GPR25, GPRC5C, GPRIN1, GPS2, GPSM3, GPX1, GPX3, GRINA, GRN, GSDMD, GSK3A, GTPBP2, GUK1, GYS1, GZMM, H2AC11, H2AC12, H2AC14, H2AC15, H2AC16, H2AC20, H2AC21, H2AC25, H2AC4, H2AC8, H2AJ, H2BC12, H2BC13, H2BC17, H2BC26, H2BC6, H3C1, H3C10, H3C11, H3C12, H3C13, H3C7, H3C8, H4C11, H4C12, H4C4, HAAO, HCFC1R1, HDAC10, HDAC2, HES4, HES6, HEY1, HHEX, HIRA, HIVEP3, HK3, HLA-G, HLF, HMGA1, HNRNPUL1, HPCAL1, HSF1, HSF4, HSH2D, HSP90B1, HSPB1, HYAL2, ICAM4, ICAM5, ICOSLG, IDS, IER3, IER5L, IFI27L2, IFI6, IFITM3, IGFBP2, IGFBP7, IGFLR1, IGSF22, IL18BP, IL23A, IL2RB, IL32, IMP3, IMPDH1, INTU, IPO4, IRF2BP1, ISG15, ITGAM, JMJD7, JPH4, JTB, JUN, JUP, KANK2, KANK3, KATNB1, KATNIP, KCNAB3, KCNC4, KCND1, KCNK1, KCNMB1, KCTD21, KDELR1, KDF1, KHSRP, KIAA0930, KIAA1671, KIF21B, KIR2DS4, KISS1R, KLC3, KLF1, KLF10, KLHL26, KLHL35, KMT2B, KPNA2, KRABD2, KRT72, KSR1, L1CAM, LAG3, LAGE3, LAIR2, LAMTOR1, LAPTM5, LDLRAP1, LDOC1, LENG8, LENG9, LGALS1, LGALS3BP, LGALS9, LGALS9B, LGALS9C, LGMN, LGR6, LHPP, LIAT1, LILRB1, LILRB3, LILRB4, LIME1, LIMK1, LINGO3, LIPT2, LMNTD2, LMTK3, LOC122455342, LOC124906010, LRFN3, LRP10, LRRC24, LRRC3, LRRC45, LRRC61, LSM2, LSR, LTA, LTBP3, LY6E, LY6G5B, LY6G5C, LZTS1, LZTS3, MACROD1, MAD2L2, MAGED1, MAGEE1, MAGEF1, MAML1, MAP1A, MAP1S, MAP2K3, MAP3K14, MAP3K3, MAP3K9, MAP4K1, MAP4K2, MAP7D1, MAPK7, MAPRE3, MAPT, MARCHF2, MARCKSL1, MARK2, MARK4, MARVELD1, MAZ, MBD3, MBD6, MBLAC1, MBOAT7, MCEMP1, MCRS1, MDC1, MDH2, MED12, MED25, MEF2D, MEN1, MEOX1, METAP1D, METRN, METRNL, METTL16, MEX3D, MGRN1, MICAL1, MICALL1, MICU1, MID1IP1, MIEF2, MIEN1, MIER2, MIIP, MINK1, MIS18A, MKNK2, MLLT1, MLLT6, MMACHC, MMP17, MMP24OS, MMP25, MMP9, MNT, MOB3A, MOK, MON1A, MON1B, MOSPD3, MPG, MPIG6B, MPL, MPV17L2, MRC2, MRPL10, MRPL11, MRPL2, MRPL23, MRPL28, MRPL34, MRPL38, MRPL4, MRPL41, MRPL43, MRPL55, MRPS12, MRPS26, MRPS6, MRTFA, MSC, MSN, MT1E, MT1F, MT1X, MT2A, MTA1, MVB12A, MVB12B, MXRA8, MYBPH, MYL4, MYL9, MYPOP, MZT2B, NAA38, NAA40, NAA60, NAA80, NAALADL1, NAALADL2, NABP2, NAGS, NAP1L1, NAPA, NATD1, NBEAL2, NCBP2AS2, NCDN, NCF4, NCKAP5L, NCKIPSD, NCOA5, NCOR2, NDOR1, NDST2, NDUFA2, NDUFAF3, NDUFAF8, NDUFB7, NECAB2, NECTIN1, NEK8, NELFB, NFAM1, NFATC1, NFIC, NFIX, NHERF2, NHLRC4, NHSL1, NICOL1, NINJ1, NIPSNAP1, NKD1, NKG7, NME3, NME4, NOG, NOL6, NOMO1, NPIPA1, NPIPB15, NPIPB4, NPIPB5, NPTXR, NR1D1, NR1H2, NR4A1, NRBP1, NRGN, NRM, NRROS, NT5M, NUBP2, NUCB1, NUDT16L1, NUFIP1, NUMBL, OCEL1, OGDH, OR2B6, OR2L5, OR6N1, OS9, OST4, OTUB2, OXER1, OXLD1, P2RY13, PACSIN1, PADI2, PAF1, PAK4, PANX2, PARP10, PARP16, PARP3, PARS2, PARVB, PAXX, PCDH17, PCDHGA10, PCDHGA4, PCDHGB7, PCED1B, PCK2, PCOLCE, PCSK1N, PDE4A, PDE6G, PDF, PDHX, PDIA3, PDLIM7, PDPK1, PDPR, PEAK3, PEAR1, PELP1, PEPD, PER1, PER2, PEX10, PEX14, PF4, PFAS, PFDN1, PFN1, PGAM2, PGLYRP1, PGP, PHAF1, PHB1, PHETA2, PHF2, PHLDA3, PHLDB1, PHOSPHO1, PHPT1, PIAS3, PILRA, PIM2, PIP5K1C, PITPNM1, PITPNM2, PKD1L3, PKM, PKN1, PKN3, PLEK, PLEKHF1, PLEKHJ1, PLEKHO2, PLLP, PLPP1, PLPP7, PLPPR2, PMF1, PML, PNKD, PNPLA2, PNRC1, POLE4, POLL, POLR2A, POLR2I, POLR2J2, POLRMT, POMZP3, PORCN, POU2F2, POU6F1, PPFIA1, PPID, PPP1R11, PPP1R13B, PPP1R13L, PPP1R15A, PPP1R18, PPP1R9B, PPP2R5D, PPP6R1, PPRC1, PRADC1, PRAG1, PRAM1, PRCC, PRDM1, PRKACA, PRKCSH, PRMT2IP, PROB1, PROSER3, PRPF40B, PRR12, PRR13, PRRC2A, PRSS41, PRSS53, PRSS57, PSAP, PSENEN, PSMB4, PSME2, PSMF1, PSRC1, PTCH1, PTCH2, PTCRA, PTGES3, PTK2B, PTPN6, PTPN7, PTPRN, PTRHD1, PVALB, PXDNL, PXN, PYCARD, PYGO2, R3HDM2, RAB11B, RAB15, RAB1B, RAB33A, RAB36, RAB3D, RAB43, RAB5B, RAB5IF, RAB7A, RABAC1, RABGGTA, RABL2A, RABL2B, RAC2, RACK1, RAD23A, RAMP1, RAMP3, RARA, RASA4, RASAL3, RASGRP4, RASL11A, RASSF1, RASSF7, RBM22, RBM42, RCN3, REEP4, RELA, RETN, REX1BD, REXO1, RFX1, RFXANK, RGCC, RGL3, RHBDD2, RHBDF2, RHOBTB2, RHOC, RHOF, RHOG, RILP, RIMBP2, RIN3, RIOX1, RIPK3, RNASEH2A, RNASEK, RNF112, RNF122, RNF166, RNF167, RNF181, RNF187, RNF19B, RNF214, RNF26, RNF44, RNH1, RNPEPL1, RORC, RPA4, RPH3A, RPH3AL, RPL13A, RPL18, RPL26L1, RPL29, RPL39, RPL3L, RPL41, RPLP0, RPP25L, RPS2, RPS27, RPS28, RPS5, RPS9, RPSA, RPTOR, RRP1B, RTL8C, RTN3, RUNDC1, RUNX3, S100A11, S100A6, SACK1A, SACK1D, SACK1F, SALL2, SAMD1, SAMD14, SARM1, SAT2, SAXO4, SBK1, SCAF1, SCAMP4, SCAMP5, SCAND1, SCNN1D, SDC3, SDF2L1, SDK2, SDSL, SEC16A, SEC31B, SELENOH, SELENOM, SELENON, SEMA4D, SEMA6C, SEPTIN6, SEPTIN9, SERF2, SERPINA1, SERPINE1, SERPINF1, SERPINF2, SERTAD3, SETD1A, SETD1B, SETDB1, SF3A1, SF3A2, SF3B2, SF3B4, SF3B5, SFN, SGPP2, SGSH, SGTA, SH2B1, SH2D1B, SH2D2A, SH2D3A, SH3BGRL3, SH3BP1, SH3BP2, SH3PXD2B, SIDT2, SIGLEC12, SIGLEC14, SIN3B, SIPA1L3, SIRPA, SIRPB2, SIRPG, SIRT2, SIRT4, SKAP1, SKAP2, SLC16A13, SLC23A3, SLC25A23, SLC25A27, SLC25A28, SLC25A45, SLC27A1, SLC28A3, SLC29A1, SLC29A3, SLC2A1, SLC2A5, SLC35A4, SLC35B2, SLC35C1, SLC35E2B, SLC35F6, SLC38A7, SLC41A1, SLC44A2, SLC47A1, SLC48A1, SLC50A1, SLC61A1, SLC66A2, SLC7A5, SLC7A8, SLC9A1, SLX4, SLX9, SMAD6, SMAD7, SMAP2, SMARCC2, SMARCD1, SMG9, SMIM5, SMPD1, SMPD4, SMYD5, SNAPC2, SNRNP70, SNRPA, SNRPC, SNTA1, SNX20, SORBS3, SOX12, SOX13, SP110, SP2, SPACA9, SPARC, SPATA2, SPATC1L, SPCS1, SPDYC, SPEG, SPHK1, SPI1, SPMIP1, SPMIP4, SPOCD1, SPRED3, SPRYD3, SPSB2, SPSB3, SRC, SRRT, SRXN1, SSBP3, ST13, ST20-MTHFS, ST6GALNAC4, STAG3, STBD1, STEAP3, STIMATE-MUSTN1, STK11, STK11IP, STK40, STOML2, STPG2, STRAP, STRN4, STX1B, STXBP2, SUFU, SUGP1, SUMO3, SURF2, SUSD2, SUSD6, SV2A, SYNGAP1, SYNGR1, SYNGR2, SYNPO, SYVN1, SZT2, TADA3, TAF10, TAF1C, TAF4, TAF6, TAPBP, TAS1R3, TAX1BP3, TBC1D10A, TBC1D10B, TBC1D13, TBC1D24, TBC1D25, TBCC, TCAP, TCF7, TECR, TEKTIP1, TESK1, TEX261, TFF3, TGFB1, TGFB1I1, THAP7, THAP8, THEM5, THEM6, THOC6, TIAL1, TICAM1, TIGD3, TIGD5, TIMM29, TIMM9, TIMP2, TIRAP, TJAP1, TK1, TLE2, TLE5, TLR9, TM7SF2, TM9SF2, TM9SF4, TMEM101, TMEM102, TMEM11, TMEM121, TMEM127, TMEM147, TMEM150A, TMEM158, TMEM160, TMEM176B, TMEM179B, TMEM184B, TMEM203, TMEM204, TMEM205, TMEM209, TMEM229B, TMEM231, TMEM256, TMEM53, TMEM63A, TMEM63C, TMEM86B, TMEM94, TMEM97, TMPRSS9, TNF, TNFAIP2, TNFAIP3, TNFRSF12A, TNFRSF13C, TNFRSF18, TNFRSF1A, TNFRSF4, TNFSF12, TNIP1, TNS1, TOB2, TOM1L2, TOR2A, TOX, TP53, TP53I11, TP53INP2, TPCN1, TRABD, TRADD, TRAF3IP2, TRAK1, TRAPPC1, TRIM17, TRIM28, TRIM62, TRIM8, TRIR, TRMT112, TRNP1, TSC2, TSC22D3, TSC22D4, TSEN34, TSHZ1, TSHZ3, TSPAN18, TSPEAR, TSPO, TSPOAP1, TSR3, TTC34, TTC9, TTLL4, TTYH2, TTYH3, TUBB2B, TUBB4B, TUSC1, TXN2, U2AF1L4, UBA52, UBALD1, UBAP1L, UBE2M, UBE2O, UBE2S, UBE2T, UBE2Z, UBOX5, UBQLN4, UBXN11, UCN, UCP2, UHRF1, ULK1, UNC93B1, UPK3A, UPK3B, UQCC3, UQCRC1, URM1, USE1, USP11, USP18, VAMP2, VAMP5, VAT1, VDR, VEGFB, VMO1, VPREB3, VPS16, VPS37C, VPS51, VWA7, VWCE, VWF, WAS, WASF2, WASF3, WASHC2C, WBP11, WBP2, WDR13, WDR18, WDR44, WDR62, WFS1, WIPF1, WIPF2, WIZ, XCL1, XCL2, XKR7, XKR8, XPNPEP2, XRCC1, YIPF3, YJEFN3, YPEL3, YPEL4, YWHAE, YWHAH, YY2, ZBED6, ZBTB7A, ZC3H18, ZC3H4, ZC3H7B, ZCCHC8, ZDHHC11, ZDHHC15, ZDHHC19, ZFP3, ZFP36, ZFP36L1, ZFP41, ZFP92, ZFPL1, ZHX2, ZMAT4, ZMYND15, ZNF142, ZNF341, ZNF358, ZNF395, ZNF414, ZNF428, ZNF467, ZNF469, ZNF496, ZNF512B, ZNF526, ZNF575, ZNF581, ZNF593, ZNF683, ZNF687, ZNF775, ZNF777, ZNF784, ZNF787, ZNF827, ZNF835, ZNF837, ZNF865, ZNHIT2, ZSWIM5, ZWINT, ZYX
Column: 41598_2020_62801_MOESM6_ESM.xlsx-Hgb_counts_removed-GeneId
Caption: 1. We found 2,138 genes measured at significantly different levels between methods (Supplementary Table **S5**)  Supplementary Table S5

Genes (1449): AAAS, ABCF2, ABHD12, ABHD14A, ABHD14B, ABHD17A, ABI3, ABL1, ABLIM3, ABR, ABRAXAS2, ACAD11, ACBD4, ACKR3, ACOT4, ACTB, ACTL10, ADAMTS4, ADAMTSL4, ADAP1, ADAP2, ADARB2, ADCY4, ADD1, ADGRE3, ADGRG1, ADM, ADM2, ADPRS, AEBP1, AGAP2, AGAP3, AGPAT1, AGPAT2, AHCY, AHDC1, AIP, AK1, AKNA, ALAS2, ALDOA, ALDOC, ALKBH4, ALKBH7, ALOX12, ALOX15, ALPL, AMACR, AMIGO1, ANAPC15, ANKRD37, ANKRD9, ANPEP, ANTKMT, AOC3, AP2S1, APBB2, APOBEC3B, APOBEC3C, APOBEC3F, AQP3, ARAF, ARAP3, ARF3, ARF5, ARFGAP1, ARHGAP1, ARHGAP33, ARHGAP9, ARHGDIA, ARHGEF11, ARID1A, ARL17A, ARL2, ARL8A, ARPP21, ARRB1, ARSA, ASB6, ASCL2, ASF1B, ASGR1, ASGR2, ASIC3, ASNS, ATF3, ATF5, ATF6B, ATG2A, ATG9A, ATP13A1, ATP13A2, ATP1A3, ATP2A3, ATP5F1D, ATP6V0B, ATP6V1F, ATXN2L, ATXN7L2, AURKAIP1, AURKB, B3GAT1, B3GNT7, BACC1, BAD, BAG3, BAG4, BAG6, BAHCC1, BAIAP2, BANF1, BATF2, BATF3, BAZ2A, BBC3, BBS1, BCAM, BCL3, BCL6, BCL7C, BCL9, BCORL1, BEND7, BET1L, BLOC1S3, BLVRB, BOK, BOLA1, BRD3OS, BRD4, BRD8, BTG1, BTG2, BTN2A1, BTN2A2, BTNL3, C10orf105, C11orf68, C12orf57, C15orf62, C19orf47, C1QA, C1QB, C1R, C1orf122, C1orf50, C1orf54, C1orf56, C21orf58, C2CD2L, C5AR1, CA11, CABIN1, CABLES2, CACFD1, CALM3, CALR, CAMK1, CAMTA2, CAP1, CAPN5, CAPNS1, CAPZB, CARD6, CARD9, CARMIL2, CARMIL3, CARNS1, CASTOR2, CASZ1, CBL, CBR1, CBX6, CC2D1A, CC2D1B, CCAR2, CCDC102A, CCDC120, CCDC124, CCDC142, CCDC163, CCDC180, CCDC85B, CCDC85C, CCDC97, CCL5, CCND1, CCNJL, CCNQ, CD14, CD151, CD1E, CD2, CD3E, CD4, CD44, CD7, CD74, CD79A, CD8B, CDA, CDC42EP1, CDC42EP2, CDH24, CDIP1, CDIPT, CDK18, CDK2AP2, CDKN1C, CDKN3, CEACAM3, CEACAM6, CEBPD, CENPB, CENPT, CENPX, CEP170B, CERCAM, CFD, CFL1, CHADL, CHAF1B, CHAMP1, CHCHD5, CHERP, CHKB, CHMP2B, CHP1, CHST2, CHST7, CIAO2B, CIB2, CIC, CIROZ, CISH, CITED4, CIZ1, CKB, CKLF-CMTM1, CLASRP, CLDN23, CLDN5, CLDN7, CLDN9, CLIC3, CLN3, CLPTM1, CLTB, CLU, CMIP, CMTM1, CMTM7, CNBD2, CNGA4, CNKSR1, CNN2, CNNM4, CNOT3, CNPPD1, CNPY3, COA3, COASY, COL5A1, COL5A3, COL9A2, COMMD7, COMTD1, COQ9, CORO2B, COTL1, COX5A, COX5B, CPNE5, CPSF7, CPT1B, CPTP, CRAT, CRIP3, CRTC1, CRTC2, CS, CSF1, CSK, CSNK2B, CST7, CSTPP1, CTCF, CTDSP1, CTDSP2, CTIF, CTSW, CUX1, CXCL1, CXCR2, CXCR3, CYB561D2, CYB5R3, CYBA, CYBC1, CYC1, CYP26B1, CYP4F22, DAD1, DAGLA, DAPK3, DAXX, DBF4B, DBNDD1, DDA1, DDAH2, DDIT4, DDR1, DDX39B, DDX51, DEDD, DEF6, DENND1C, DENND6B, DERL3, DGAT1, DGCR6L, DGKZ, DGUOK, DHRS4, DIPK1B, DISP1, DLGAP4, DMAC2, DMTN, DMWD, DNAJC30, DNASE2, DNMBP, DNPH1, DOCK6, DOK7, DTX2, DTX3, DUS3L, DUSP2, DUSP23, DUSP8, DVL1, DVL2, DVL3, DYSF, DYTN, E4F1, EBF4, ECSIT, EDC4, EEF1A1, EEIG1, EGFL7, EGR1, EGR3, EIF1, EIF3C, EIF6, ELF4, ELK3, ELOB, EMID1, EMILIN1, ENG, ENSA, EP400, EPHB3, EPHX1, EPN1, EPS15L1, EPS8L2, ERF, ERGIC3, ERP29, ETV6, EVA1B, EVI2B, EXOC3L1, EXOSC4, F11R, FADD, FAM110A, FAM110B, FAM171A1, FAM193B, FAM222B, FAM229A, FAM234A, FAM43A, FAM53A, FASN, FAU, FBLN2, FBRS, FBRSL1, FBXL14, FBXL15, FBXL16, FBXO10, FBXO41, FBXO46, FBXW5, FCER2, FCHSD2, FCMR, FES, FFAR3, FGFBP2, FGFR1, FHDC1, FHOD1, FITM1, FKBP11, FKBP2, FLOT2, FLT3LG, FMNL1, FMNL3, FNDC10, FOLR2, FOLR3, FOSB, FOSL2, FOXJ2, FOXK1, FOXO3B, FOXP3, FOXP4, FOXRED2, FTH1, FUOM, FURIN, FUT7, FXYD5, FXYD6, FXYD7, FYB1, FZD2, G0S2, G6PC3, GAB2, GABARAP, GADD45GIP1, GAL3ST4, GALNS, GAREM2, GARIN1A, GAS2L1, GATA2, GATA3, GATAD2A, GBA1, GCAT, GCHFR, GDPGP1, GET3, GGA3, GGH, GHRL, GIGYF1, GIPC3, GLI4, GLMP, GMIP, GMPPA, GNAI2, GNAO1, GNG2, GNPTG, GORASP2, GP1BA, GPAT2, GPBP1L1, GPI, GPLD1, GPR25, GPRC5C, GPRIN1, GPS2, GPSM3, GPX1, GPX3, GRINA, GRN, GSDMD, GSK3A, GTPBP2, GUK1, GYS1, GZMM, H2AC11, H2AC12, H2AC14, H2AC15, H2AC16, H2AC20, H2AC21, H2AC25, H2AC4, H2AC8, H2AJ, H2BC12, H2BC13, H2BC17, H2BC26, H3C1, H3C10, H3C11, H3C12, H3C13, H3C2, H3C3, H3C7, H3C8, H4C11, H4C12, H4C4, HAAO, HCFC1R1, HDAC10, HDAC2, HES4, HES6, HEY1, HHEX, HIRA, HIVEP3, HK3, HLA-G, HLF, HMGA1, HNRNPUL1, HPCAL1, HSF1, HSF4, HSH2D, HSP90B1, HSPB1, HYAL2, ICAM4, ICAM5, ICOSLG, IDS, IER3, IER5L, IFI27L2, IFI6, IFITM3, IGFBP2, IGFBP7, IGFLR1, IGSF22, IL18BP, IL23A, IL2RB, IL32, IMP3, IMPDH1, INTU, IPO4, IRF2BP1, ISG15, ITGAM, JMJD7, JPH4, JTB, JUN, JUP, KANK2, KANK3, KATNB1, KATNIP, KCNAB3, KCNC4, KCND1, KCNK1, KCNMB1, KCTD21, KDELR1, KDF1, KHSRP, KIAA0930, KIAA1671, KIF21B, KIR2DS4, KISS1R, KLC3, KLF1, KLF10, KLHL26, KLHL35, KMT2B, KPNA2, KRABD2, KRT72, KSR1, L1CAM, LAG3, LAGE3, LAIR2, LAMTOR1, LAPTM5, LDLRAP1, LDOC1, LENG8, LENG9, LGALS1, LGALS3BP, LGALS9, LGALS9B, LGALS9C, LGMN, LGR6, LHPP, LIAT1, LILRB1, LILRB3, LILRB4, LIME1, LIMK1, LINGO3, LIPT2, LMNTD2, LMTK3, LRFN3, LRP10, LRRC24, LRRC3, LRRC45, LRRC61, LSM2, LSR, LTA, LTBP3, LY6E, LY6G5B, LY6G5C, LZTS1, LZTS3, MACROD1, MAD2L2, MAGED1, MAGEE1, MAGEF1, MAML1, MAP1A, MAP1S, MAP2K3, MAP3K14, MAP3K3, MAP3K9, MAP4K1, MAP4K2, MAP7D1, MAPK7, MAPRE3, MAPT, MARCHF2, MARCKSL1, MARK2, MARK4, MARVELD1, MAZ, MBD3, MBD6, MBLAC1, MBOAT7, MCEMP1, MCRS1, MDC1, MDH2, MED12, MED25, MEF2D, MEN1, MEOX1, METAP1D, METRN, METRNL, METTL16, MEX3D, MGRN1, MICAL1, MICAL2, MICALL1, MICU1, MID1IP1, MIEF2, MIEN1, MIER2, MIIP, MINK1, MIS18A, MKNK2, MLLT1, MLLT6, MMACHC, MMP17, MMP24OS, MMP25, MMP9, MNT, MOB3A, MOK, MON1A, MON1B, MOSPD3, MPG, MPIG6B, MPL, MPV17L2, MRC2, MRPL10, MRPL11, MRPL2, MRPL23, MRPL28, MRPL34, MRPL38, MRPL4, MRPL41, MRPL43, MRPL55, MRPS12, MRPS26, MRPS6, MRTFA, MSC, MSN, MT-ATP6, MT-ATP8, MT-CO3, MT-ND3, MT-ND4, MT-ND4L, MT-ND5, MT-ND6, MT1E, MT1F, MT1X, MT2A, MTA1, MVB12A, MVB12B, MXRA8, MYBPH, MYL4, MYL9, MYPOP, MZT2B, NAA38, NAA40, NAA60, NAALADL1, NAALADL2, NABP2, NAGS, NAP1L1, NAPA, NATD1, NBEAL2, NCBP2AS2, NCDN, NCF4, NCKAP5L, NCKIPSD, NCOA5, NCOR2, NDOR1, NDST2, NDUFA2, NDUFAF3, NDUFAF8, NDUFB7, NECAB2, NECTIN1, NEK8, NELFB, NFAM1, NFATC1, NFIC, NFIX, NHERF2, NHLRC4, NHSL1, NICOL1, NINJ1, NIPSNAP1, NKD1, NKG7, NME3, NME4, NOG, NOL6, NOMO1, NPIPA1, NPIPB15, NPIPB3, NPIPB4, NPIPB5, NPTXR, NR1D1, NR1H2, NR4A1, NRBP1, NRGN, NRM, NRROS, NT5M, NUBP2, NUCB1, NUDT16L1, NUFIP1, NUMBL, OCEL1, OGDH, OR2B6, OR2L5, OR6N1, OS9, OST4, OTUB2, OXER1, OXLD1, P2RY13, PACSIN1, PADI2, PAF1, PAK4, PANX2, PARP10, PARP16, PARP3, PARS2, PARVB, PAXX, PCDH17, PCDHGA10, PCDHGA4, PCDHGB7, PCED1B, PCK2, PCOLCE, PCSK1N, PDE4A, PDE6G, PDF, PDHX, PDIA3, PDLIM7, PDPK1, PDPR, PEAK3, PEAR1, PELP1, PEPD, PER1, PER2, PEX10, PEX14, PF4, PFAS, PFDN1, PFN1, PGAM2, PGLYRP1, PGP, PHAF1, PHB1, PHETA2, PHF2, PHLDA3, PHLDB1, PHOSPHO1, PHPT1, PIAS3, PILRA, PIM2, PIP5K1C, PITPNM1, PITPNM2, PKD1L3, PKM, PKN1, PKN3, PLEK, PLEKHF1, PLEKHJ1, PLEKHO2, PLLP, PLPP1, PLPP7, PLPPR2, PMF1, PML, PNKD, PNPLA2, PNRC1, POLE4, POLL, POLR2A, POLR2I, POLR2J2, POLRMT, POMZP3, PORCN, POU2F2, POU6F1, PPFIA1, PPID, PPP1R11, PPP1R13B, PPP1R13L, PPP1R15A, PPP1R18, PPP1R9B, PPP2R5D, PPP6R1, PPRC1, PRADC1, PRAG1, PRAM1, PRCC, PRDM1, PRKACA, PRKCSH, PRMT2IP, PROB1, PROSER3, PRPF40B, PRR12, PRR13, PRRC2A, PRRC2B, PRSS41, PRSS53, PRSS57, PSAP, PSENEN, PSMB4, PSME2, PSMF1, PSRC1, PTCH1, PTCH2, PTCRA, PTGES3, PTK2B, PTPN6, PTPN7, PTPRN, PTRHD1, PVALB, PXDNL, PXN, PYCARD, PYGO2, R3HDM2, RAB11B, RAB15, RAB1B, RAB33A, RAB36, RAB3D, RAB43, RAB5B, RAB5IF, RAB7A, RABAC1, RABGGTA, RABL2A, RABL2B, RAC2, RACK1, RAD23A, RAMP1, RAMP3, RARA, RASA4, RASAL3, RASGRP4, RASL11A, RASSF1, RASSF7, RBM22, RBM42, RCN3, REEP4, RELA, RETN, REX1BD, REXO1, RFX1, RFXANK, RGCC, RGL3, RHBDD2, RHBDF2, RHOBTB2, RHOC, RHOF, RHOG, RILP, RIMBP2, RIN3, RIOX1, RIPK3, RNASEH2A, RNASEK, RNF112, RNF122, RNF166, RNF167, RNF181, RNF187, RNF19B, RNF214, RNF26, RNF44, RNH1, RNPEPL1, RORC, RPA4, RPH3A, RPH3AL, RPL13A, RPL18, RPL26L1, RPL29, RPL39, RPL3L, RPL41, RPLP0, RPP25L, RPS2, RPS27, RPS28, RPS5, RPS9, RPSA, RPTOR, RRP1B, RTL8C, RTN3, RUNDC1, RUNX3, S100A11, S100A6, SACK1A, SACK1D, SACK1F, SALL2, SAMD1, SAMD14, SARM1, SAT2, SAXO4, SBK1, SCAF1, SCAMP4, SCAMP5, SCAND1, SCNM1, SCNN1D, SCO2, SDC3, SDF2L1, SDK2, SDSL, SEC16A, SEC31B, SELENOH, SELENOM, SELENON, SEMA4D, SEMA6C, SEPTIN6, SEPTIN9, SERF2, SERPINA1, SERPINE1, SERPINF1, SERPINF2, SERTAD3, SETD1A, SETD1B, SETDB1, SF3A1, SF3A2, SF3B2, SF3B4, SF3B5, SFN, SGPP2, SGSH, SGTA, SH2B1, SH2D1B, SH2D2A, SH2D3A, SH3BGRL3, SH3BP1, SH3BP2, SH3PXD2B, SIDT2, SIGLEC12, SIGLEC14, SIGLEC5, SIN3B, SIPA1L3, SIRPA, SIRPB2, SIRPG, SIRT2, SIRT4, SKAP1, SKAP2, SLC16A13, SLC23A3, SLC25A23, SLC25A27, SLC25A28, SLC25A45, SLC27A1, SLC28A3, SLC29A1, SLC29A3, SLC2A1, SLC2A5, SLC35A4, SLC35B2, SLC35C1, SLC35E2B, SLC35F6, SLC38A7, SLC41A1, SLC44A2, SLC47A1, SLC48A1, SLC50A1, SLC61A1, SLC66A2, SLC7A5, SLC7A8, SLC9A1, SLX4, SLX9, SMAD6, SMAD7, SMAP2, SMARCC2, SMARCD1, SMG9, SMIM5, SMPD1, SMPD4, SMYD5, SNAPC2, SNRNP70, SNRPA, SNRPC, SNTA1, SNX20, SORBS3, SOX12, SOX13, SP110, SP2, SPACA9, SPARC, SPATA2, SPATC1L, SPCS1, SPDYC, SPEG, SPHK1, SPI1, SPMIP4, SPOCD1, SPRED3, SPRYD3, SPSB2, SPSB3, SRC, SRRT, SRXN1, SSBP3, ST13, ST20-MTHFS, ST6GALNAC4, STAG3, STBD1, STEAP3, STIMATE-MUSTN1, STK11, STK11IP, STK40, STOML2, STPG2, STRAP, STRN4, STX1B, STXBP2, SUFU, SUGP1, SUMO3, SURF2, SUSD2, SUSD6, SV2A, SYNGAP1, SYNGR1, SYNGR2, SYNPO, SYVN1, SZT2, TADA3, TAF10, TAF1C, TAF4, TAF6, TAPBP, TAS1R3, TAX1BP3, TBC1D10A, TBC1D10B, TBC1D13, TBC1D24, TBC1D25, TBCC, TCAP, TCF7, TECR, TEKTIP1, TESK1, TEX261, TFF3, TGFB1, TGFB1I1, THAP7, THAP8, THEM5, THEM6, THOC6, TIAL1, TICAM1, TIGD3, TIGD5, TIMM29, TIMM9, TIMP2, TIRAP, TJAP1, TK1, TLE2, TLE5, TLR9, TM7SF2, TM9SF2, TM9SF4, TMEM101, TMEM102, TMEM11, TMEM121, TMEM127, TMEM147, TMEM150A, TMEM158, TMEM160, TMEM176B, TMEM179B, TMEM184B, TMEM203, TMEM204, TMEM205, TMEM209, TMEM229B, TMEM231, TMEM256, TMEM53, TMEM63A, TMEM63C, TMEM86B, TMEM94, TMEM97, TMPRSS9, TNF, TNFAIP2, TNFAIP3, TNFRSF12A, TNFRSF13C, TNFRSF18, TNFRSF1A, TNFRSF4, TNFSF12, TNIP1, TNS1, TOB2, TOM1L2, TOR2A, TOX, TP53, TP53I11, TP53INP2, TPCN1, TRABD, TRADD, TRAF3IP2, TRAK1, TRAPPC1, TRIM17, TRIM28, TRIM62, TRIM8, TRIR, TRMT112, TRNP1, TSC2, TSC22D3, TSC22D4, TSEN34, TSHZ1, TSHZ3, TSPAN18, TSPEAR, TSPO, TSPOAP1, TSR3, TTC34, TTC9, TTLL4, TTYH2, TTYH3, TUBB2B, TUBB4B, TUSC1, TXN2, U2AF1L4, UBA52, UBALD1, UBAP1L, UBE2M, UBE2O, UBE2S, UBE2T, UBE2Z, UBOX5, UBQLN4, UBXN11, UCN, UCP2, UHRF1, ULK1, UNC93B1, UPK3A, UPK3B, UQCC3, UQCRC1, URM1, USE1, USP11, USP18, VAMP2, VAMP5, VAT1, VDR, VEGFB, VMO1, VPREB3, VPS16, VPS37C, VPS51, VWA7, VWCE, VWF, WAS, WASF2, WASF3, WASHC2C, WBP11, WBP2, WDR13, WDR18, WDR44, WDR62, WFS1, WIPF1, WIPF2, WIZ, XCL1, XCL2, XKR7, XKR8, XPNPEP2, XRCC1, YIPF3, YJEFN3, YPEL3, YPEL4, YWHAE, YWHAH, YY2, ZBED6, ZBTB7A, ZC3H18, ZC3H4, ZC3H7B, ZCCHC8, ZDHHC11, ZDHHC15, ZDHHC19, ZFP3, ZFP36, ZFP36L1, ZFP41, ZFP92, ZFPL1, ZHX2, ZMAT4, ZMYND15, ZNF142, ZNF341, ZNF358, ZNF395, ZNF414, ZNF428, ZNF467, ZNF469, ZNF496, ZNF512B, ZNF526, ZNF575, ZNF581, ZNF593, ZNF683, ZNF687, ZNF775, ZNF777, ZNF784, ZNF787, ZNF827, ZNF835, ZNF837, ZNF865, ZNHIT2, ZSWIM5, ZWINT, ZYX
Column: 41598_2020_62801_MOESM6_ESM.xlsx-Hgb_counts_removed-GeneName
Caption: 1. We found 2,138 genes measured at significantly different levels between methods (Supplementary Table **S5**)  Supplementary Table S5

Paper: PMC7156519 (part 4 of 5)
